Gene lists read by software from the paper's tables and supplementary files (Rummagene). Names were converted to human gene symbols, whatever the organism studied; row order is not kept.

Genes (13): ADORA2A ARG2 CCL2 CCL3 CD274 FAS GAPDH GEN1 ITGAM MRC1 NOS2 SIGLEC5 STAT3
Column: 12967_2024_5236_MOESM1_ESM.docx-0-Gene

Paper: PMC11184878
